Paper: PMC9925752 (part 2 of 3)
Gene lists read by software from the paper's tables and supplementary files (Rummagene). Names were converted to human gene symbols, whatever the organism studied; row order is not kept.

Column: 41598_2023_29101_MOESM5_ESM.xlsx-S_D-Unnamed_2
Caption: with depression, suicide without depression and depression without suicide, respectively (Fig. 1B; Supplementary Table **5**)  Supplementary Table 5
Genes (1778): RTN1, GNA14, TNRC6B, KANSL3, LYPD3, CEP43, USP49, KCNJ10, BUB1B, ENDOG, ATOH7, SERGEF, PBLD, TAFA3, TNFSF13, XTBD1, POU6F2, FADS1, ZNF513, GRB2, RPL36, LSM14B, RPS7, LNP1, CAB39L, ACO1, CRYBB2, MTF1, EIF1AX, CAPSL, PRPH2, TMC2, DCTN3, ATF7, PROSER1, TWIST1, ODF2L, MRFAP1, ATAD5, SUPV3L1, ZBTB39, TAS2R5, RBMS1, ZNF501, TUFM, PHAF1, RBFA, SFTPA2, NDUFC1, PLA2G5, ENOPH1, URB1, KLF6, SLC4A4, FAM228A, U2SURP, CAPN7, ETNPPL, SPINT2, DCAF8, RMDN2, ENHO, MRPL51, PGF, ZHX3, AKAP9, C1orf115, MACROH2A1, COX7C, SLCO2A1, FABP6, WDR41, TRPC3, PTCD3, BORCS5, COMMD9, PDE6C, PGC, SHPK, ERCC4, KIN, BANF1, GLRX2, ZNF398, DTNA, NDUFB6, YWHAE, PPCS, CEBPZOS, CAP1, RTF2, MIEF1, BACE2, ZNF577, ANKRD34B, HSPB6, AP1S1, FBXO34, PPARA, CCDC180, RSL24D1, CLIP1, PRELP, C3orf62, UQCRC1, SERPINI2, TCEAL6, IRAK2, CYP3A4, APPL2, FAM167A, SGO2, RUFY2, RINL, DCUN1D5, HUS1, RPRD1A, PPT2, H2BC5, ADAM17, MTERF1, ELOVL4, PJA1, DBI, CIPC, EIF6, AP2M1, SNRPD2, MTM1, DTWD2, RPS14, TMEM37, BYSL, PSTK, SGK3, CHST7, VPS18, ZNF502, CSTPP1, CCPG1, TRIM4, ABCA6, LIMCH1, ZBTB21, NDUFAF1, ZNF506, CDK15, ZFHX4, YIPF3, TTC1, GNPDA1, MPHOSPH9, PTPN1, NAP1L5, STARD13, ABHD11, NSMCE1, GARNL3, ZNF320, SLC7A3, PCDHGA8, MBTD1, MRPS33, SLC22A7, TAGLN2, VPS25, SOCS2, CCNT2, ZNF431, MTUS1, MCL1, ANKS6, NDUFA2, IGFBP7, RPL35A, SLC25A5, PRIM2, COA3, UBAP1L, GNAL, RAD51C, MTERF3, DENND6A, TRPV3, PPP2R2D, ADAM9, NTMT1, PMP2, AGO1, PGBD2, GSKIP, EXOSC3, TPH2, ZNF594, SLC60A2, RAB3C, RPL5, DNAJB5, NFXL1, NSUN2, PAPLN, SEC14L6, ACTL6B, EIF2S3, ZNF860, NSUN7, TMED3, NUDT4B, LCMT1, OCIAD2, ARG1, MRPL47, MLF2, BEX3, PALLD, PAIP2, CLDN10, RAB4A, OR1N2, CBX1, TMEM141, BICRAL, EYA1, DENR, OR51I1, NAA15, ZNF641, SSC5D, RBP4, SLC7A6OS, OR2AE1, CHST15, TAS2R31, CNTRL, ZNF283, CCDC15, CCDC54, ANGEL2, SRGN, ARMCX1, SLC39A1, SPRYD3, AMMECR1, ZNF234, PAPSS2, VPS72, STOX1, JUN, RGS16, CXCL14, TENT2, RPL7A, ZNF224, DUSP23, CRAMP1, ZNF18, SHROOM3, DCAF12, RBM3, TTC28, CCKAR, FRMD6, CDCA3, RRAGA, COL4A2, DSTN, WDR11, RHOV, TOR1A, BSCL2, RBMX2, EPS8, PRCP, KIAA0408, ZNF582, RPRD2, ZNF432, CBR3, DPP4, TSLIG1, MN1, ZNF66, ABLIM1, MTRFR, CCR2, VSNL1, TM9SF1, RILPL2, MRO, GASK1A, MIA2, MLLT11, TPRKB, DNAAF9, AVPR1A, MPP1, OVGP1, SNAP91, TAGLN3, PPM1B, LSMEM1, MLH3, S1PR1, NT5C, ATAD2B, CA13, OSBP, DPY30, CYP4V2, CIB2, WDR76, ALPK3, EIF4H, UQCR11, OR2D2, MPV17L2, RLN2, ST6GALNAC4, TMEM244, PPP1R7, ATP6V1G2, GRPEL1, MPI, TCF7L2, RPL9, KHNYN, QSER1, CCDC66, FMN2, UNC13A, SETMAR, ZBTB41, SLC3A2, KCNJ16, FKBPL, SLIRP, TMEM220, MRAS, OR2M3, PLEKHO2, NUDT13, ABL2, GPAM, ZSCAN25, ARHGAP21, SMIM29, HEXA, MRPL53, PLVAP, DNMBP, ZNF69, GOLGA4, TMEM108, ADORA2B, MFSD11, POLE3, ZNF281, TBCK, TMEM168, MRPL11, BTBD9, CRY1, PDF, CDHR3, POU3F4, DDR2, NAP1L4, CYREN, TSC1, NAMPT, EGFR, PNP, LRRC4C, FGF7, DDX42, CEP128, ENTPD2, CUBN, SPECC1, EID2, ZNF891, N4BP2L2, BBS2, RAB5C, RPL27A, MZT1, RIT2, AMIGO1, ISG15, BTG2, PRPS2, TDRD6, CHRM2, MALL, TUBA4A, FOXQ1, KLRC4-KLRK1, MGMT, POMT2, SENP1, SUMO1, RPS27A, ZMAT2, PTPN13, HLA-E, TXN, ACYP1, TMEM186, SKP2, ZNF789, PITPNC1, MOGAT1, TMEM164, AAGAB, CXXC5, DHX36, CEP295, ANKFY1, RAD23B, SNRNP40, SLC7A10, SHMT2, HEPACAM, NDUFB1, PGAM1, RNF7, IMMP1L, VSTM2A, TOMM7, TXNRD3, HAGHL, COL28A1, TRPM1, PXDN, CFAP57, CDK5R1, PRKD2, PCYT1A, CHCHD2, RNF24, HSP90AB1, REXO5, CALM2, MICU2, CALCR, FAM107A, POLR2C, NANOS1, MSL3, MAPRE1, CFAP53, CCDC62, RAMP3, ZNF410, TUFT1, PGD, HIPK1, ZNF740, TUBE1, ABI3BP, C7orf25, THAP3, DNAJA3, ARHGAP31, LAMC1, ZNF429, ZNF337, ASRGL1, TRA2B, CLEC2B, ETS1, ELOVL2, EIF4EBP2, KMT2C, BEX1, SLC38A9, TKTL1, SDC1, PRKCA, CCAR1, ROM1, ADAMTS14, PRDM11, RPAIN, SLC38A12, RCN1, TUT4, EYA2, PQBP1, MDN1, CNTNAP3B, BLOC1S6, ANKRD36B, PSMG4, MRPS34, EXOSC10, PSMB7, GPR75, EEF1E1, SAP130, ZNF561, EEIG2, RFX8, SLC16A13, RXRG, NDUFA1, RALGPS1, SNRPC, GLT1D1, EPHA1, SELENOS, TRMT10B, MLH1, OASL, ISCA2, IGSF22, ATP5IF1, SPIN1, PDPR, CTNNAL1, DDX23, TSPAN13, NMRAL1, TNFRSF1B, ZNF182, HIVEP1, RD3, TRUB2, COX6C, LTBR, SULT4A1, ABHD6, DDX49, IL18R1, UQCC1, COPS7A, UQCRB, TMEM243, CDKL2, CAVIN2, ZNF438, EGR2, UPP1, AZIN1, CPSF7, TMPRSS3, GFAP, TMEM35A, ZFYVE26, ZBED5, FAM110A, TSPAN12, CDH5, RSPH14, RAI2, PLIN5, ARL4C, ADGRA3, NECTIN2, METTL6, CHN1, TNFSF4, NPAP1, TRAPPC2L, SUSD6, TRPM3, KMT2A, ADAMTSL3, FNDC3B, ARHGAP29, SP140, OTUB1, ATP5MG, NPIPB13, YWHAZ, GCFC2, NKAIN3, DPM3, NFX1, DCAF5, TVP23C, STRADB, SLC18B1, SLC38A11, BTBD7, EXO5, SS18L2, SLC35D1, MOCS2, CASP8AP2, TLL2, TET3, BPTF, CLTA, NUDT5, H4C8, ZNF571, PLPP5, PCDHGA12, KRTCAP2, MYDGF, DNAH8, RPL39L, PLEKHB2, RPS10, UTS2, MYO6, FILIP1L, ATXN7, TRIM66, MYCT1, PCDHB4, TRIR, RBM26, AEBP2, MCMDC2, STYXL1, P2RY14, USP3, ALLC, N4BP1, PAK3, HLF, SPTSSA, ROBO2, PLEKHO1, LTF, NDUFA5, TUG1, SNX10, PTPRG, LYSMD1, ATF3, MAML2, RAB5A, ZNF189, GAR1, FOXG1, GALNT2, RAB34, IDH3B, CACYBP, MIS18A, JAGN1, SYN3, SRA1, EYA4, IFTAP, LRP11, SLC13A5, FAM220A, CACHD1, BEST3, BIVM, SUCLA2, VGLL4, LUC7L2, FAM168B, NOL6, SYP, PAM16, NOX1, EPHA5, RANGAP1, CTXND1, PLCE1, DMRTA2, NEDD9, SNTB2, PTS, GJD2, PRDM5, KICS2, MEIKIN, INTS6L, ERV3-1, ZNF519, PITRM1, SLC35F5, CD14, RTRAF, TENT5C, RNF212B, RBM28, NXT1, GIMAP5, PMVK, UROD, TNRC6A, ABCC11, ZSCAN23, SPRYD7, CTF1, PPIL1, NDRG3, WDFY2, ZBTB22, RHPN2, SPR, COX6B1, SLCO5A1, COXFA4, TMEM131L, CCDC34, TPD52L1, GNG2, ACBD7, BCL2L2, SLC20A1, IFRD1, ZNF525, TUBGCP2, GRPEL2, PRUNE2, EPDR1, RAB13, CEP78, CALHM1, CMTM6, CDC42BPG, PFDN1, ATE1, EMP3, MANSC4, NDUFB7, ZNF417, ZNF428, EWSR1, PSMD9, RNF20, INHA, NGRN, ZNF292, TTC23L, ROGDI, RPSA2, PLA2G2C, TMEM39A, ZNF71, ALOX15B, CCNDBP1, CYP4Z1, FABP1, ARMC12, CD200, TRIQK, PKD2, TTC14, RPAP2, PLA2G4D, PARD3B, ALOX15, RAB11A, UBL5, NDUFAB1, DHX58, NFATC2, ZNF266, ADGRV1, OSTF1, TIMM9, FZD7, DMAC2, ETFDH, SDCBP2, TGM3, EIF3H, ZC3H15, EFNB1, BTF3L4, NIBAN2, PDPK1, UQCC4, PCDHA5, ANKRD37, UBE3B, RGS7BP, PIGP, RPL7, PLA2G4A, TOMM34, CEP15, MASP2, FAM131C, CEP70, TRIM33, BARD1, ZBTB10, GDF9, OST4, METTL17, CDK14, CGRRF1, CNOT10, CCDC192, CLEC4E, DNAH12, RPL4, DDAH2, CHMP1B, CYP4F11, NSDHL, MTMR3, NKIRAS1, ZNF275, EGR1, FNDC3A, SNCG, TIMM17A, PRPF39, RPL27, UVSSA, SDCBP, AKTIP, MIF, ZNF655, ASH1L, MAPDA, APOLD1, GABARAPL1, IL17RC, ABCA9, SNX5, CDC14A, BCLAF3, DNAJA1, BLTP3A, ST7, TTC39C, PRPF40A, PHEX, MED13, ZCCHC8, CAMKMT, VPS29, PLEKHG1, TRIP13, SEPHS2, ATXN7L3B, VEGFA, AIP, UBFD1, UBE2G2, ZNF852, KRIT1, POP4, ZNF493, PCDHGB3, IFNE, SCML1, MRPL27, RPL21, TAS2R13, TAF1A, SNCA, NFIL3, TMEM230, TUBB, ETV3, CCN1, IER2, PHPT1, TRMT13, GPATCH8, DUSP1, RIPK1, ACTR1A, CEP95, RMC1, ZNF195, CUEDC2, CERS5, TMEM120A, SH3PXD2A, FXYD3, CALCB, MARK3, ACOXL, TRAIP, FBXL7, ZNF689, VTA1, GLRX, F11, UQCR10, ARL6, BRD10, SLC22A5, OLA1, ORC3, LAMA4, UTP20, WRN, NANOS3, ATG14, YWHAH, RBM5, PAQR7, GPR6, KIAA1958, RAB6A, BNC1, CCDC174, ZNF235, CD59, ICAM5, ERH, ZNF778, USP45, FREM1, RNF181, CNRIP1, RAB40A, FAM149B1, TMEM216, SUGCT, CD63, IMP3, THOC7, MCFD2, INPP4B, SCO1, PSMB6, ECSIT, LRMDA, GDE1, FCHO2, FOXJ2, ZGRF1, LONRF1, PDE7B, GTF2H2C, TSGA10, TCEAL1, GOLGA8B, LPCAT1, RBL2, EBNA1BP2, C22orf31, AMMECR1L, COPS8, EHBP1L1, LRRC59, MED13L, TULP3, S100A14, NAALADL2, KLF4, TSEN34, ADM, RAB39B, HDGF, STAG1, CRTC3, ANXA3, MRPS7, ALDH4A1, TRDMT1, SOD1, MYL12B, INO80, PLIN1, RFC4, ZNF225, RNF167, PPID, PIPOX, TIA1, DNAJB4, THADA, C22orf39, CCSAP, SLC22A17, HAUS4, SGMS2, TMEM260, TBP, THOC1, PATJ, SEC24B, RARS2, RAD50, CHDH, NME1, SS18, TARBP1, CFDP1, MTRF1L, PCDHGA7, MARCHF10, IER3, SAE1, CHRNB1, ZNF160, STON2, BRD8, ENPEP, FYN, SYTL2, GLRA2, NEIL2, EIF3I, ZNF782, STX8, ICE2, FZD9, FRMPD4, OR13C3, MYO1B, LRP6, ETV6, TATDN1, NUDT11, USP48, GPT2, DNAJB6, AHSA1, PIBF1, CFAP58, BRMS1L, THUMPD2, HSPD1, CCNE1, PHYH, SRRM1, LSM2, KCNK10, EYA3, PRDX2, KHDC4, MRAP, UBA52, ZNF175, BCL6, TBCB, C1orf141, HSBP1, MAPK4, CISD1, TBC1D32, LETM2, DNAH11, ZFP36, ITM2C, SOD2, SDSL, TAFA2, KRT222, DDT, ABCA1, DHDH, BEX5, EPB41, SNX1, UFD1, PAX6, TAS2R3, VMA22, RHOJ, WDR70, UBQLN1, BST2, MEAF6, ANKRD62, ARF1, C11orf97, PLXDC2, MAT2B, MTNR1B, LYPD1, SNRPB2, ZNF439, RAB11FIP1, TLR4, YEATS4, SLC38A6, NDUFB11, CYB561A3, GUCY1A1, TMEM39B, DHRS13, UBE2V1, GPRASP3, OR2AJ1, POLR2I, AK2, BEX2, CLK4, MSLN, ZNF843, ERCC6L2, GLA, CHMP5, PIH1D1, EDN1, TCAF1, ZNF721, GDAP1L1, TUT7, MYRFL, TMEM42, RASA2, PJVK, NSG1, CEP104, BMX, CFAP69, WDR77, UBE2V2, LRRC31, TRAF2, BNIP2, PSMD4, IL33R, ANKRD63, MTARC1, EIF3G, SENP6, FAM180B, ZC3H14, TMEM167A, S100Z, DNAJC14, BLTP1, LAMTOR5, ASCL5, REPS1, TMUB2, CD200R1L, EVC2, FKBP2, ANKRD31, A1BG, EDF1, CPEB4, CEP192, UTP6, NACA, DEUP1, MEOX2, RPL8, LAMA3, SIK3, TPI1, HEXIM2, ALAS1, SMIM13, LYRM1, GNMT, ZC2HC1B, RYK, AGL, C1QTNF1, COX6A1, ATP5PO, ANXA2R, COMMD5, UBR2, FUNDC1, KAT14, ZNF610, IFT38, ZNF717, LUC7L3, METTL24, GKAP1, BECN1, ATP1B1, SDS, AQP5, HNRNPU, RAB20, STH, GALNT17, IPMK, CENATAC, STMN2, PITHD1, DHPS, CEBPB, ABHD1, SAC3D1, NSA2, ATP6V1D, DEDD2, C4orf36, UBR4, STK33, PER2, TEP1, ZNF665, CCDC25, NR4A1, PSMB5, TNPO3, MRPL42, SLBP, HORMAD2, RBFOX1, RFK, GANC, HS3ST3B1, FOLR2, ARMCX3, FOS, SOX9, PDLIM5, DNAI4, USP28, SNRPA, CD300LG, RASSF6, PAXBP1, NEMF, ERVK3-1, RPS6KA3, MAPRE2, FCER2, LMO2, ECE2, ATP6V0A2, HELLS, AK9, DDHD1, METTL13, MDH2, CHLSN, IL11RA, NDUFB3, BHMT2, PPP2CA, ZNF552, PCDHGA4, S1PR3, CEP19, NRARP, AP5M1, UBE2T, ZNF674, SYNJ2BP, EDEM1, PPFIA1, RNF216, AMN1, KRTAP5-8, ARFIP2, VPS37B, SOX18, RPL23, SLC25A37, LHX2, CETP, WDPCP, NDUFB9, SNU13, JSRP1, CCDC102A, SERTAD1, NFKB1, EBLN2, EMC3, SLC47A2, WDR82, AHCYL2, DZIP1L, SLC7A6, CPB1, PPM1H, STMP1, KDM3B, PIGX, DLAT, CD276, KCNMB3, SPEN, MRPL33, CLEC12B, TAMM41, ZBTB1, CEP20, PON2, RPS8, RPS21, PIK3C2A, EIF3K, PCM1, C10orf105, CFAP36, LBH, EPHB1, MAL2, MIA3, TMEM11, PRLHR, TCEAL8, MCC, CFAP70, RELB, ZNF37A, SMURF2, DLG3, SPAG8, TCTN2, PHKA2, H2BC12, ZNF880, SH3BGRL2, MYCL, DDX17, EEF1B2, FABP3, FLOT1, TPR, PLA2G4B, CFL1, PCGF3, LIN7A, SERP1, TUBB2B, WWTR1, AP2S1, SCG5, ZFP36L1, AGAP9, DCUN1D3, LYSMD2, EPS15, GCC1, CAMLG, ARGLU1, ZNF660, MFN1, OBI1, AGO3, DDX46, PPM1E, ATP2C1, COX7A2L, SLC25A33, NEK4, SUB1, USP40, MTCH1, NPL, VSIG1, GK5, TNFRSF21, PCBD1, FBLL1, FOSL1, STIP1, RAB8B, NKTR, NPAS3, P2RY6, DYNC2H1, ZZZ3, GPATCH1, GLIS3, GIT2, BCL2L15, PCDHA12, POP7, NDUFS8, HSPE1, PHF20, FLRT2, SRGAP1, NOLC1, VMP1, HAUS3, PFKFB1, PPP4R3A, ELOF1, LHFPL1, NRP1, ZBED6, PLA2G3, NR2C1, SEMA6D, NHSL1, LRRC9, NMBR, FOSB, RSPO2, WASF3, PLEKHF2, LYST, DLEU7, ABCB5, MAP2K1, ZNF257, MID1, ZNF511, OAF, ZCWPW1, ERICH6, CAPS2, AAMP, POLK, MTX2, ABCD2, PTGFRN, DRAP1, STAU2, CCDC170, SDCCAG8, TSR2, BLOC1S2, SH3GLB1, CFAP91, TCTN1, DUSP5, FHIP1A, RPL7L1, ANKZF1, RGS1, LOXL4, UBQLN4, RPLP0, MON2, GPN1, ANKRD36, ANO10, PCDHA4, PPIC, WDR54, JTB, IQCH, OLFM2, POFUT3, ACOT11, SLC25A41, ZNF792, POGZ, BGLAP, MICB, TBCCD1, GOLPH3L, CCDC191, CTSL, ATRNL1, FAM124B, SCAF8, HLA-B, MSRB2, ZMAT1, HIGD2A, FDPS, NAXE, NVL, BSND, AIRIM, LSM3, PON3, SNRPB, NRROS, ELOB, SLC23A2, SLC2A13, MAP3K8, ALK, LDHC, ATP10D, NIM1K, FNDC8, DYNLL2, TMEM242, DBX2, ZNF514, STX18, PNPT1, HEPH, CH25H, MRPL36, NFKBID, HSPBAP1, PCSK1N, TUNAR, MTLN, SLC7A11, RCAN2, PHKG1, SLCO4C1, FETUB, C6orf163, MRPL37, IDE, TMSB4X, SLC26A1, COA1, PCDHB11, FNDC7, TMEM25, PDCD2L, DCK, MRPL16, SPNS1, CCDC73, OVOL1, SRP9, MAGEE2, RPAP3, KRT10, NFASC, NDUFA6, DZANK1, CLHC1, NFE2L2, ZNRF3, ESYT3, BCAR3, SLC3A1, ZNF836, NHS, AKR1C2, TINAG, MIEN1, NDUFAF2, HPS4, MED18, ZNF829, SCAF11, C5, ZNF354B, MCTS1, RASL11B, SNRPN, GDPD1, RPL14, GBX2, MAEA, FAM120B, JMJD6, SORBS1, LMNTD1, KNOP1, WDR19, ARHGAP36, AGO4, VCL, C4orf54, BBS1, NDUFV1, CRLF3, MTMR1, CCDC91, EIF5B, COPRS, ARL6IP1, MINDY4, RAB2B, SMIM11, ULK4, GZF1, FRA10AC1, IL36R, MDM4, ZNF638, PUSL1, ACTG1, SYCP2, DYNLT3, SETDB2, R3HCC1L, METTL4, ISCA1, UBB, SPON2, TEX15, MORN5, DCTPP1, RAE1, CDC42SE2, ZFP3, CSGALNACT1, HEATR6, SOS2, TJP1, HMBOX1, FSCB, SEC14L2, LCP2, CATSPERT, ZNF530, CCN2, MINDY3, UGT3A2, RAB28, TNFRSF19, ANKAR, MACF1, NLRP1, SLC5A8, MAP2K4, PCSK9, PTGR1, PCDHGB1, TEPSIN, IWS1, TRAM2, NLRC5, HNRNPAB, ANKRD42, KCTD10, NDUFS2, PIGB, TMED9, PCDHGA3, SPAG1, ALDH1B1, ATP5MC3, LARP7, ELOC, TTC36, SFPQ, CMYA5, YARS1, TOMM5, MTR, TNFSF9, PGRMC1, STK38, SHPRH, TIMCC, FHOD1, HLA-F, SAXO6, ARHGEF26, GET1, NCR3LG1, EIF2D, ZNF563, CD34, TMEM263, PSME4, PTCHD1, INTS9, ETAA1, SMIM43, PMS2, NLRP14, VCP, ARL8A, TRIB1, PHF8, ZNF75A, ZDHHC3, BTF3, POP1, GPR141, KCTD2, ZCCHC17, RPS6KC1, ALYREF, NRF1, CDC14B, BIRC6, TP53BP2, KLF3, PCBD2, OXSR1, DELE1, COL12A1, REM1, COPS9, CCNJ, TEKTL1, PYDC2, ZNF772, PIWIL4, RPS23, SLC6A11, CDK6, SCHIP1, WDR55, RANBP1, GAREM1, MRFAP1L1, C21orf140, ANKRD12, KANSL1, UGP2, IRAK1BP1, WDR75, UQCRQ, SCOC, RPS3A, ZNF430, GTF2IRD2, UTP23, TIGD4, POU5F2, FUBP3, RPL34, POMK, METRN, NDUFB5, SLC25A16, IL15, PDCD5, RPS3, CTH, ZNF10, KRABD4, ARSJ, TPM1, GNG13, SAT1, ITPRID2, ZC3H11A, FBXO43, NFATC1, SETD6, MSX1, PARK7, RPL24, RANGRF, PHF19, AKR1C3, TDRD1, ZBTB20, LATS1, HS6ST2, BBIP1, EIF3L, CEP290, AHCY, FAM216A, ZNF207, RHBDD2, TESMIN, TRIM24, KIRREL1, FMO4, ECSCR, SLC52A2, OPRL1, NUP188, C1orf53, ZPR1, ZNF528, RPL22, HUWE1, POGLUT1, NHLRC1, MGAT1, ZKSCAN5, IFIT3, PSMD13, LAMTOR2, CIAO2B, PKN2, TRAF6, CHIC2, ZNF596, WDR91, MED23, OCLN, BOLA2-SMG1P6, TXNRD1, NAALAD2, EXOC3L1, RAB1A, UGDH, CNTN6, C1orf216, MPP3, ZNF587B, COQ6, ABRAXAS1, HPGD, KLHL15, NPFFR1, CDRT4, ARHGEF10, EXOG, CCNH

Column: 41598_2023_29101_MOESM5_ESM.xlsx-S-D-Unnamed_1
Caption: with depression, suicide without depression and depression without suicide, respectively (Fig. 1B; Supplementary Table **5**)  Supplementary Table 5
Genes (628): MAP6, RDH12, FAM219B, FAM107B, LIX1, NFKBIA, SRI, JOSD1, PDGFRA, GNA13, ASIC4, NPC1, PCDHB7, JAKMIP1, DDIT4L, STAT1, ASCL2, PLPP1, ZMYM6, DNAL4, ZBED3, PTPN20, ITGAV, ZNF41, HMGB2, AQP1, TAMALIN, CNKSR3, RALBP1, TIGAR, ZSCAN5B, BMAL2, HDAC9, FER1L6, PTGER4, RPP14, CDNF, JMY, EGFL6, ADAM10, KIF9, STPG2, STUM, SLC1A1, PITPNM3, C1orf94, FANCM, GJA1, TTPAL, GPC4, CHD4, PTHLH, SDC4, PIEZO2, AKAP19, TMEM132D, ARL4D, PDE2A, C1orf21, DOC2B, SH2B3, CACNB3, KLHL13, ANKRD34C, SSR1, RNF112, NSD2, HMGXB4, SMAD4, KEL, PDZD9, NOS2, AK3, CDK20, MRPS15, MCM3, CEP57, FAM227B, SHISAL1, MCHR1, CTSV, C1D, NABP2, NAT14, TRAF3, PLPPR4, RWDD2B, TMEM38A, AQR, B9D1, DSG2, PNRC1, EMC2, BTBD8, PRMT8, SMC3, PTPRCAP, SYTL5, TNFAIP1, MGST1, B3GALT9, CILK1, ARHGAP20, SGSM3, LRFN5, FAP, CCDC150, NME8, MS4A6A, ZNF407, SLC4A3, UST, CCDC28B, MYOT, FKBP1A, DNAL1, JCAD, CARNMT1, GCLC, EFCAB5, GNA15, XYLT1, DACT1, RHOBTB2, IL10RB, ERFE, PTPN22, LILRB2, DUSP11, MCAM, VPS37D, RNF19B, MDM2, ERMP1, TTLL9, C4orf50, LHFPL3, LASP1, RNF121, PLA1A, PATZ1, F7, REXO4, TINCR, GNG4, CYB561D1, VCAM1, RDX, DPM2, RAP1GAP2, ID4, FANCI, CEP44, ZSCAN20, PRDM10, SSPN, FBXL2, CIMIP6, TCERG1L, MARCHF4, USP54, HSD17B3, LDB2, RASGEF1A, PFN4, ARMC6, PHF23, GIGYF2, SLC35D2, IQGAP3, EFCAB3, TMEM65, ZBTB8A, ALDH5A1, C15orf62, RSAD2, GAB1, ASGR2, RPS15A, SLC25A51, LANCL2, EEA1, CHAT, AMPD2, MRPS11, LINGO2, GSN, SOX4, ZNF329, KCNF1, NCSTN, TCEA1, CAMK2A, APEH, FICD, CSRNP2, CLIP4, DOCK5, MRPL54, NOXO1, NOC3L, RBM43, MED8, WNT10B, GBP2, NXT2, TFPT, UNG, GID4, CCSER1, MCAT, PARG, OSMR, MOXD1, PADI2, DHX57, PTGER3, TAPBPL, CHCHD6, SFXN1, CELF4, PDXDC1, DTNB, SIGLEC7, PCDHAC1, OCA2, SATB2, CARF, NEURL1B, AMDHD1, EHF, PSMC3, IKZF5, FAM151B, SLC25A15, PTGES2, ZNF676, LRGUK, CHP2, FOXO1, PPARG, UBE2J1, CRCP, LRRC53, PTPRR, SPEF1, WNT9A, GSG1, SYT5, SPDYE18, RIMOC1, RGS17, ARPP21, ELOVL7, OGFRL1, CPLANE2, FBXO7, PIGM, ARRB2, SPATS2L, NPIPB2, IQGAP1, PLAAT4, B3GNT2, TNFRSF11B, RGS7, RAB17, CLTCL1, CDCP1, LRRC63, HOMER1, CDH19, SLC8A3, GLG1, CPO, MMS19, TTC3, MBD2, KCNT2, AURKAIP1, NPM2, ENOX1, KIF13B, TTL, EOLA1, TMBIM6, PAICS, MAP2, SEC24A, NLRP10, SATB1, BLTP2, LRRC57, KIF2A, POLI, ST3GAL1, MACROH2A2, GDPD2, MAOA, MEIS3, NECTIN3, DENND11, RHOBTB3, INKA2, RAB38, DLX1, BRCA2, CXCR4, LRRIQ3, ACOX1, KDM4D, PHF7, SYNE3, FREM3, WNT7A, FAM47E, LAPTM4A, TMEM178A, RGS8, APH1B, ARPC3, KCNIP3, POU3F1, NPTX2, NKX2-2, RO60, ADAMTS8, SPARCL1, TMEM126A, NREP, ADGRE2, CAMK2N1, CDC6, COL26A1, EML1, GPRIN2, RS1, TOR2A, NDUFAF8, MON1A, C2CD4C, COX10, SPATS2, PGAM5, KIF17, TMEM26, VAMP3, KCNH1, GUK1, CD22, NWD2, ACSM1, ZC3H6, SEMA6A, SVBP, FNIP1, HHAT, XRN1, FLAD1, KIRREL2, WIPF1, MTMR10, TMEM158, CRYGN, KLHL27, RSPH3, METTL9, ARF5, DESI1, GRK5, PLPPR5, RGS6, FNDC4, EXTL1, CREB5, TMEM209, LRWD1, HOXD1, BTD, CTPS2, CBFB, RMI2, PLAAT3, ZBTB25, CCDC184, NRSN1, PHB1, AKIP1, CPS1, IL34, VIRMA, SVEP1, RCC1, CX3CL1, FHL2, TWF2, C2orf80, TMEM215, CLU, BBX, TMEM271, MEGF9, RHOG, OR2W3, HDIP1, LTK, BHLHE41, SPRY1, MDFI, HPSE, AFAP1L2, NETO2, EFCAB11, EXTL3, TSPAN17, MB21D2, LIFR, FKBP1C, ABCC9, CCDC107, CRK, N4BP2, PI16, ICOSLG, PLCH2, GM2A, PHF24, ST6GALNAC6, OXA1L, CREM, PDGFB, IL6ST, ST6GAL2, TYRO3, KIZ, HRK, TTC9B, RBFOX2, C8orf34, GPR55, KDSR, H3-3B, AREL1, FIBIN, IKZF2, FAM131A, YRDC, BRINP3, PSMB9, AMOTL1, VPS37C, BLZF1, MTAP, MYO5B, POPDC1, HEBP2, SUN3, EPM2A, ADIPOR2, ABCC12, EXOC6, GRM2, OR9A2, FBLN7, AKIRIN1, SAMM50, PRIMA1, SYTL4, ARHGEF6, MYLIP, PGP, NGFR, TAFA1, CTSO, CHRNA3, CYP7B1, ITGB1, CACNB1, ARHGEF15, PPM1D, UBE2QL1, ARL16, SH2B2, SESTD1, BDNF, SLC39A3, ST18, CAMSAP1, HCRTR1, TBX15, ZBTB46, TCF20, STK3, MT1X, PLOD2, GPR153, NPR3, NT5DC1, KCNH8, ARHGEF37, LYPLA2, ARHGAP10, TMEM165, MRTO4, ADRA2A, RFTN1, SST, ALPL, CORO1A, SUSD1, MICOS13, PELI2, ZEB2, MAFB, ZNF664, CAMK4, TMEM223, LRIG3, TMEM200A, RAB15, KIF12, SHH, SGK1, H4C16, FNBP1, ICMT, TUBA3D, EDA2R, KCNS3, BTN2A1, P2RX5, MOG, CD109, PTGIS, EFNA1, YY2, HPCA, APOBR, OXNAD1, HAPLN1, PRMT6, GUCA1A, HLA-DQA2, CELF5, KCNG1, NXPH1, SRPK1, EIPR1, GRAMD2B, MAZ, HIF1A, CPNE9, CHRNA2, CD55, FASTKD3, CPM, FRYL, BBLN, MIMS1, PIP5K1B, LDB3, ATP12A, CALB2, PDE4C, RAP1A, SCFD2, NDE1, KL, MBNL3, PTMS, PVR, C10orf90, ABLIM2, ZCCHC12, STARD3NL, CLOCK, RHOA, MYO1E, SERPINB1, GFUS, LITAF, NECAB3, USP43, GDNF, SYNDIG1, FAM89B, STRN4, CLMN, FAM163A, ACSL1, ZNF32, CGREF1, TMEM221, LMOD1, UXS1, HSD17B7, NECAB2, PROC, TEX264, STAC, XKR4, VRK2, YBX3, DET1, GPANK1, CFI, LMAN1, OR14I1, ASTE1, GREM2, PCP4L1, PLAAT1, THAP6, TAC3, NICN1, LRP2, VIP, TASP1, FGF2, DOK4, ASPHD2, PRP4K, PYM1, LCLAT1, PDIA6, PCGF5, ZC4H2, ARHGAP44

Column: 41598_2023_29101_MOESM5_ESM.xlsx-S-D-Unnamed_2
Caption: with depression, suicide without depression and depression without suicide, respectively (Fig. 1B; Supplementary Table **5**)  Supplementary Table 5
Genes (629): PDGFRA, CFI, HPSE, LRRC63, USP43, ERFE, GFUS, F7, RGS7, GSN, ARHGEF6, PGAM5, CD109, TMEM178A, C8orf34, KL, PRMT8, JCAD, PIEZO2, TFPT, FANCI, GPR55, NABP2, LILRB2, MMS19, CPNE9, LASP1, CCSER1, DNAL1, MAZ, STUM, NECAB2, FAM47E, HAPLN1, ZNF407, BTN2A1, GAB1, SGSM3, SH2B2, XKR4, MCM3, LDB3, MAP6, PDGFB, PHF24, TNFRSF11B, LANCL2, PAICS, MDFI, OR14I1, MRPS15, HCRTR1, SRPK1, PTGIS, ASIC4, GDPD2, APEH, CLU, CAMK4, FBXL2, RHOBTB2, YY2, BRINP3, BBX, PTPN20, LIFR, SH2B3, CRK, NDE1, PSMC3, TYRO3, ARMC6, SVEP1, PLPP1, SYNE3, HPCA, SPDYE18, PTGER3, CDCP1, LRWD1, ZBED3, FRYL, LRRC53, RSPH3, ST18, CLMN, SYNDIG1, STRN4, KLHL23, ICOSLG, AKIP1, PTPRR, SST, STAC, ASTE1, SFXN1, TTC3, MDM2, ADRA2A, RAB17, GCLC, PCDHAC1, ASPHD2, VIP, SPRY1, CTSV, STAT1, PADI2, COX10, IKZF2, KIF12, NECAB3, CLTCL1, MED8, LIX1, TINCR, NKX2-2, EXOC6, CHP2, PCGF5, CGREF1, ARRB2, CTPS2, IL6ST, OXNAD1, ZBTB8A, C2orf80, KCNH8, LMAN1, WNT9A, PNRC1, NT5DC1, SYT5, GNA13, NREP, PHB1, NPIPB2, MEGF9, EXTL1, MACROH2A2, TMEM200A, RGS17, PTGES2, TAPBPL, SMAD4, ZBTB25, DOCK5, GBP2, LHFPL3, SDC4, MARCHF4, FHL2, DDIT4L, PTMS, ST6GALNAC6, CYB561D1, TAFA1, STPG2, FAM219B, RIMOC1, AMOTL1, CREB5, RBFOX2, ALPL, TIGAR, ALDH5A1, MICOS13, PLCH2, FLAD1, TRAF3, LCLAT1, FNIP1, CAMK2N1, IQGAP1, B3GNT2, TEX264, SSPN, CHAT, FASTKD3, LYPLA2, CPS1, KIF13B, ARHGEF15, SPATS2, ASGR2, RGS8, CAMSAP1, TMEM26, ZNF32, MBD2, FGF2, PTPRCAP, TCEA1, NFKBIA, SLC35D2, HOMER1, PPARG, GDNF, PGP, POU3F1, SYTL5, POLI, YBX3, PIGM, HRK, ABCC12, HOXD1, SLC25A15, TUBA3D, ZMYM6, FKBP1C, CSRNP2, ADIPOR2, TAMALIN, NICN1, IKZF5, TTC9B, POPDC1, DTNB, CDH19, LRGUK, ZC3H6, NCSTN, GRM2, OXA1L, FKBP1A, NETO2, MAOA, NOC3L, LAPTM4A, MEIS3, FBXO7, LMOD1, PFN4, EIPR1, C2CD4C, HIF1A, PITPNM3, FAM151B, EFCAB5, AQP1, ZSCAN20, RGS6, LRRC57, DSG2, JMY, BBLN, SPARCL1, TBX15, NME8, AQR, CRYGN, KCNG1, CCDC150, TTPAL, AREL1, RWDD2B, KDSR, PRP4K, SEC24A, H3-3B, RS1, RALBP1, PLPPR5, FER1L6, LINGO2, NPTX2, ZNF664, KCNF1, C4orf50, ARHGEF37, PLAAT4, RPP14, AURKAIP1, PTPN22, EFNA1, MIMS1, TMEM158, MCHR1, GRK5, MAFB, CXCR4, OCA2, CBFB, ITGB1, NXPH1, CACNB1, MBNL3, SATB1, C1orf94, TNFAIP1, MYO1E, NGFR, VIRMA, STARD3NL, PCDHB7, LTK, BLTP2, NWD2, HMGB2, ARL4D, RAB15, WNT7A, NPR3, MTAP, FAM163A, CACNB3, DUSP11, USP54, TTL, PYM1, GPANK1, TAC3, RFTN1, MRPS11, DET1, XRN1, TMEM215, PLA1A, ZNF41, KCNS3, ZEB2, GLG1, SVBP, EDA2R, JAKMIP1, CLOCK, HMGXB4, MRPL54, ZSCAN5B, TMEM65, FBLN7, SLC8A3, CPM, CD55, MS4A6A, RNF121, PATZ1, CHRNA3, VPS37C, BMAL2, REXO4, EHF, DESI1, TOR2A, PVR, ENOX1, STK3, EEA1, ADGRE2, ACSM1, LITAF, UST, KCNH1, RASGEF1A, GNA15, PROC, ADAM10, CCDC107, MAP2, SCFD2, PTGER4, HSD17B7, ARHGAP20, HHAT, P2RX5, MCAT, TWF2, ABCC9, RAB38, NDUFAF8, JOSD1, DHX57, APOBR, PDE2A, FOXO1, KIRREL2, TMEM209, NPC1, GUK1, RHOG, EML1, MYOT, CILK1, KIF17, NXT2, ZBTB46, SMC3, ACSL1, FAM107B, ACOX1, MT1X, BRCA2, SGK1, KEL, KIF2A, B3GALT9, GM2A, PRMT6, CDNF, TMEM165, TMEM126A, SAMM50, ABLIM2, EFCAB11, ARF5, FREM3, INKA2, CDC6, CX3CL1, PDE4C, ST3GAL1, THAP6, MON1A, EPM2A, DOC2B, HDIP1, TMEM38A, CPLANE2, PRIMA1, GNG4, FNDC4, AFAP1L2, HLA-DQA2, ID4, ICMT, CALB2, PLAAT1, HDAC9, CLIP4, FAM131A, DOK4, RNF19B, SHISAL1, PTHLH, ADAMTS8, GPR153, KIZ, SPEF1, RHOA, KCNIP3, GREM2, GID4, CARNMT1, DPM2, RBM43, METTL9, TSPAN17, OR2W3, IL34, PLOD2, SUSD1, C15orf62, KIF9, RAP1A, NRSN1, LRFN5, SRI, ZNF329, CEP44, LDB2, CNKSR3, MOG, RDH12, KLHL27, GSG1, SEMA6A, COL26A1, IQGAP3, FICD, AKAP19, AMDHD1, RSAD2, CHCHD6, CORO1A, PARG, MOXD1, UXS1, PRDM10, CIMIP6, ARHGAP44, ERMP1, MCAM, PLPPR4, PDXDC1, VAMP3, TMBIM6, KCNT2, RCC1, SLC39A3, ST6GAL2, ZNF676, RO60, NEURL1B, FAM89B, CCDC28B, NLRP10, SESTD1, MTMR10, KDM4D, SATB2, PDIA6, NPM2, SERPINB1, TMEM132D, NSD2, FANCM, CYP7B1, ZC4H2, EOLA1, TCF20, NOS2, CDK20, RAP1GAP2, TASP1, SIGLEC7, SSR1, BTD, CELF5, CARF, PI16, OGFRL1, EMC2, N4BP2, OSMR, EGFL6, SPATS2L, AKIRIN1, MRTO4, SHH, PAK6, GRAMD2B, HEBP2, OR9A2, CPO, MGST1, DNAL4, ANKRD34C, ARPP21, TMEM223, ARL16, NECTIN3, BTBD8, VCAM1, FIBIN, WIPF1, TCERG1L, BDNF, CCDC184, KLHL13, ITGAV, PDZD9, SOX4, CEP57, IL10RB, BHLHE41, WNT10B, FAP, EXTL3, PSMB9, NOXO1, TTLL9, RDX, CRCP, ELOVL7, VRK2, ASCL2, GPRIN2, PLAAT3, ATP12A, PELI2, HSD17B3, TMEM271, CREM, SLC4A3, PPM1D, SLC1A1, CHRNA2, DENND11, ARHGAP10, FNBP1, CAMK2A, LRRIQ3, RMI2, RPS15A, TMEM221, RHOBTB3, VPS37D, NAT14, PHF23, C1orf21, SLC25A51, B9D1, ZCCHC12, DACT1, PCP4L1, DLX1, SYTL4, LRIG3, MYLIP, EFCAB3, UBE2QL1, LRP2, YRDC, CD22, GJA1, AMPD2, GPC4, APH1B, GUCA1A, FAM227B, SUN3, GIGYF2, PHF7, CHD4, MYO5B, CELF4, UBE2J1, XYLT1, PIP5K1B, RNF112, AK3, CTSO, UNG, MB21D2, C1D, ARPC3, C10orf90, BLZF1
